Source: Rummagene, which extracts columns of genes from supplementary tables. Genes are given as human symbols even where the study used another organism, and not in the table's order.

Genes (12): IL17A CXCL8 IL5 IL4 IL7 IL10 IL13 IL6 IL9 IL2 CCL5 CCL2
Column: fphys-13-886782.nxml--Cytokine

Paper: PMC9289139
